Paper: PMC8957927
Source: Rummagene, which extracts columns of genes from supplementary tables. Genes are given as human symbols even where the study used another organism, and not in the table's order.

Column: fpsyg-13-751041.nxml--Results_of_candidate_genes_studies
Caption: 2021; Yuan et al., 2021 assessing the most investigated candidate genes is provided in **Table 2**  Summary of the pharmacogenetic studies assessing the most extensively investigated candidate genes and/or using genome-wide method in ADHD patients on methylphenidate and atomoxetine treatmentGeneDAT1DRD4ADRA2ACOMTCES1LPHN3SLC6A2DBHCYP2D6ADRA1A
Genes (10): ADRA1A, SLC6A3, CYP2D6, COMT, CES1, ADRA2A, DBH, SLC6A2, ADGRL3, DRD4
